Paper: PMC11730651
Gene lists read by software from the paper's tables and supplementary files (Rummagene). Names were converted to human gene symbols, whatever the organism studied; row order is not kept.

Column: 41598_2024_Article_84744.nxml-Table_3-Genes
Genes (6): BAX, CDH1, IL6, RBX1, TNFRSF8, WNT1
